Paper: PMC7502328
Source: Rummagene, which extracts columns of genes from supplementary tables. Genes are given as human symbols even where the study used another organism, and not in the table's order.

Column: main.nxml--Genotype; mmc2.xlsx-Parametric_nonparametric-Genotype
Caption: 3 shows the yield stability values in three environments with ASV and GSI models. **Table 4**  Yield stability based on parametic and non-parametric measuresSP1SP2SP3SP4SP5SP6SP7SP8SP9SP10SP11SP12SP13SP14SP15SP16SP17C1C2C3C4C5C6Genotype
Genes (14): SP4, C2, C4A, SP2, SP7, SP3, SP9, C3, SP1, C5, SP6, SP5, SP8, C6
